Paper: PMC5466899
Gene lists read by software from the paper's tables and supplementary files (Rummagene). Names were converted to human gene symbols, whatever the organism studied; row order is not kept.

Column: v1.xml-Table_1-Regeneration_associated_TFs
Genes (10): ATF3, KLF7, SOX11, KLF4, CREB1, SMAD1, ASCL1, MYC, STAT3, JUN
